Gene lists read by software from the paper's tables and supplementary files (Rummagene). Names were converted to human gene symbols, whatever the organism studied; row order is not kept.

Genes (6): ATXN3 DMPK ATN1 ATXN1 FXN HTT
Column: 41598_2022_17267_MOESM1_ESM.xlsx-Data_S7_-_Polaris_Outlier_Calls-Unnamed_1
Caption: one disease group of individuals with RE in the Polaris RE cohort (Supplementary Data **S1**)  Supplementary Information 1

Paper: PMC9338934
